Paper: PMC10861960
Source: Rummagene, which extracts columns of genes from supplementary tables. Genes are given as human symbols even where the study used another organism, and not in the table's order.

Column: mmc3.xlsx-Sheet1-Name; mmc3.xlsx-Sheet1-ENSEMBL
Genes (25): RAF1 GNAS AKT1 KRIT1 FGF1 PLCB1 PRKACA FGF6 PTGIR GRB2 KSR1 CSF1R MRAS RAP1A MAP2K3 SOS1 PLCB2 BRAF PIK3CA ADCY5 RAPGEF5 MAPK1 HRAS CALD1 BRAP
